Paper: PMC12396280
Source: Rummagene, which extracts columns of genes from supplementary tables. Genes are given as human symbols even where the study used another organism, and not in the table's order.

Column: main.nxml-Table_6-Item
Genes (8): BMP2, FGF23, MMP9, SPP1, TNFRSF11A, TNFRSF11B, TNFSF11, VDR

Column: mmc1.docx-1-Genes1
Genes (10): ATP2A2, BMP2, CA2, FGF23, MMP9, SPP1, TNFRSF11A, TNFRSF11B, TNFSF11, VDR
